Paper: PMC7307237
Source: Rummagene, which extracts columns of genes from supplementary tables. Genes are given as human symbols even where the study used another organism, and not in the table's order.

Column: OS-12-990.nxml--Family_no; OS-12-990.nxml--Family_number
Caption: Besides this exostosis, there was another huge exostosis on his pelvis, as shown in F**2**  Clinical information of patientsF1F2F3F4F5F6F7
Genes (5): ATP5PF, F2, F3, F5, F7
